Paper: PMC11087281
Source: Rummagene, which extracts columns of genes from supplementary tables. Genes are given as human symbols even where the study used another organism, and not in the table's order.

Column: PAMJ-47-84.nxml-Tableau_3-Unnamed_1
Genes (5): C2, C3, C4A, C5, C6
